Paper: PMC2817686
Gene lists read by software from the paper's tables and supplementary files (Rummagene). Names were converted to human gene symbols, whatever the organism studied; row order is not kept.

Column: 1475-2867-10-2.nxml--Gene
Caption: genes and GAPDH (a housekeeping gene as an internal control) are shown in Table **3**  Primer sequences of 20 genes examined in the studyAMY2ABEX1CDH1CSTADUSP4FOSL1FOXG1GAPDH(GAPD)HMGA1IGSF3INADLISL1MALL(BENE)PLAURAB25S100A2S100PSLCO4A1STMN1TGM2
Genes (19): CSTA ISL1 PLAU HMGA1 FOSL1 TGM2 STMN1 PATJ FOXG1 MALL DUSP4 S100P IGSF3 RAB25 SLCO4A1 AMY2A S100A2 BEX1 CDH1

Column: 1475-2867-10-2.nxml--Symbol
Genes (18): TGM2 DUSP4 RAB25 IGSF3 S100P CSTA PATJ CDH1 SLCO4A1 HMGA1 AMY2A FOSL1 FOXG1 STMN1 PLAU ISL1 BEX1 S100A2
